Paper: PMC7131892 (part 114 of 222)
Gene lists read by software from the paper's tables and supplementary files (Rummagene). Names were converted to human gene symbols, whatever the organism studied; row order is not kept.

Column: NIHMS1554664-supplement-Sup_DataSet_4.xlsx-GO_MDD_FB-Unnamed_15
Genes (253): ACOD1, ACTB, ACTN2, ADARB1, ADIPOQ, ADIPOR2, ADRA1B, ADRB1, AK8, AKAP6, AKAP8, APPBP2, AREG, ATP11A, ATP1A2, ATXN7L3, AUNIP, AURKB, B3GALT2, BACH1, BAIAP2L1, BAX, BBS2, BDNF, BECN1, BID, BOLL, CA6, CACNA2D2, CAMK2G, CASP8, CATSPERG, CBL, CD34, CDC45, CDC7, CDH13, CDH3, CDK17, CEMIP, CHAMP1, CHERP, CHFR, CHMP4B, CLTCL1, CNIH2, CNOT4, CPEB3, CTDP1, CUL1, CXADR, CXCR5, CYTH3, DGLUCY, DLX5, DNAJA3, DNM1L, DRD2, DYNLL1, EBAG9, EED, EEF2K, EFHC1, EIF3E, EIF5, ELAVL2, EP300, ERRFI1, ESR1, ESRRB, EXOC4, EZH2, FBXO7, FDFT1, FGF10, FGF22, FGFR2, FLT4, FOXC2, FOXO3, FYN, GBF1, GLRX2, GNA15, GNAQ, GNAT1, GRIK3, GSTT2B, GTF2IRD1, GUCY1B1, GUCY2D, H6PD, HACD3, HDAC4, HNF4A, HNRNPL, HSF2, HSPA5, ICAM1, IMPA1, ISL1, ITGA3, JPH2, KANSL1, KCNB1, KCNIP2, KCNQ1, KDM3B, KDM5A, KIF16B, KIFAP3, L3MBTL3, LMAN1, LMCD1, LMO2, LRP6, MAP3K13, MAPK3, MARK1, MARK2, MCOLN1, MEF2C, MEX3C, MGST2, MKS1, MLH1, MMUT, MRE11, MSR1, MTA2, MTR, MTREX, MUSK, MYEF2, MYH7B, NACA, NCAPH, NCAPH2, NCOA1, NDFIP2, NFKB1, NLGN1, NOX4, NR1H3, NR1H4, NR4A3, NRDC, NSF, NUCKS1, NUP160, OAZ3, OPN4, OSBPL3, OXT, P2RY12, P2RY14, PARK7, PAX7, PDE1A, PDE4D, PDS5A, PHOX2A, PIBF1, PIGQ, PIK3CB, PIK3R2, PIK3R3, PKHD1, PKP2, PLAUR, PLCB4, PLCL1, PM20D1, PMPCB, POGZ, POLQ, PPL, PPP2CB, PROX1, PSEN1, PTPN3, RAB11A, RABGAP1, RANGAP1, RAPGEF2, RAPSN, RASGRF1, RC3H2, RHOA, RIGI, RIMS3, RNF125, RNF14, SALL1, SETD5, SF3A1, SHANK2, SLAMF6, SLC26A3, SLC27A5, SLC44A2, SLC4A11, SLC4A9, SLC6A7, SMAD5, SNCA, SORT1, SOX10, SOX18, SPAST, SPI1, SSH1, STAT1, STBD1, STIMATE, STMN4, SYF2, SYT11, SYT4, TACC3, TAOK3, TAS2R40, TCTA, TEAD3, TEKT2, THOC3, TIAL1, TNC, TNPO1, TOMM40L, TPR, TRAT1, TRIM6, TRIT1, TRMT5, TUBA3D, UBE2M, UBR2, UFL1, UFSP2, VAMP2, VDAC3, VRK2, VSX1, WASL, WBP11, WDR45B, WNT5A, YTHDC2, YWHAE, ZBTB1, ZNF365, ZNF430

Column: NIHMS1554664-supplement-Sup_DataSet_4.xlsx-GO_MDD_FB-Unnamed_16
Genes (243): AARS1, ABCC9, ACOT13, ACSBG1, ACTL6B, ADCY3, ADCY7, ADRA1D, AKAP8, ALMS1, ANKZF1, APOB, APOH, ARID1B, ATP1A1, ATP1A2, ATP1B2, ATP5IF1, B3GALT1, BAIAP3, BANK1, BAX, BAZ2A, BFAR, BMPR2, BRINP1, BRMS1, BSN, BTBD1, CACNA1I, CALB1, CALCA, CAMK2N2, CAMTA1, CAPZB, CCDC88C, CD84, CD8A, CD9, CDC14A, CDC5L, CDK13, CDK2, CEACAM1, CELF4, CLOCK, CPEB3, CRLS1, CSF2, CSTA, CTDP1, DAB2IP, DCUN1D1, DCUN1D4, DCUN1D5, DDX17, DDX5, DGKG, DHPS, DLGAP5, DLX6, DNAJC3, DPCD, DRD1, DRD2, DRD3, DRD4, EFHC1, EHD3, EIF3B, ELAVL4, ELOVL1, EMCN, EML1, EP300, EPHA8, ERBB4, ERRFI1, FBXW11, FGF4, FGFR3, FOXC2, FOXH1, FOXO3, FURIN, FUZ, FYN, GGT5, GNAI1, GNB1, GOSR2, GPAM, GPX1, GSTM1, GTF3C4, HDAC10, HDAC4, HGF, HIF1A, HNF4A, HSPD1, HTT, IARS2, IGFBP5, INHBB, IPO11, ISL1, ITPKB, ITPR1, JARID2, KCNB1, KCNH2, KCNJ5, KDM4B, KIF2A, KIF9, KIT, KLF4, KNG1, LAMB1, LARP1, LAT2, LIMK1, LRRC7, LTBP3, MAPK3, MAPKAP1, MEF2C, MEX3C, MKKS, MLXIPL, MRPS27, MTO1, MUL1, MUSK, MYDGF, MYH13, MYOC, NCAPG, NCAPG2, NEGR1, NFE2L2, NFKBIA, NKX3-1, NLGN2, NLRP2, NOX4, NR1H3, NR1H4, NR4A1, NRG1, NRXN1, OPRK1, OXCT1, P2RX2, PARK7, PBX3, PCDH17, PCNA, PDCD5, PDE1B, PEX7, PGM5, PHACTR3, PHF21B, PHLDB1, PHLPP1, PIK3CA, PLA2G10, PML, PPP2R1A, PRICKLE1, PRKCQ, PSMC3, PYCARD, RAB11A, RAB11FIP2, RAB35, RAB4A, RAD51, RANGAP1, REEP2, RERE, REST, RGS17, RHBG, RIMS1, RNF10, RNF19A, RP1, RPE65, RPS6KA2, RRAGD, RTN4, SCARB1, SDCCAG8, SEZ6, SGCG, SGO1, SIRT1, SLC12A3, SLC25A20, SLC8A3, SLC9A1, SLF1, SNX1, SREBF1, STAT6, STIM2, STMN2, STXBP3, SUFU, SYT4, TAB2, TAL1, TAOK3, TARBP1, TAS2R13, TAS2R46, TBCD, TBX1, TCOF1, TDP2, TFDP2, TFRC, THOC3, TOMM34, TP63, TPR, TRIP4, TRPV4, TTC28, TTLL1, UFL1, VAMP3, VDR, VPS54, WIPI2, WWTR1, YTHDC2, ZC3H11A, ZNF207, ZPR1

Column: NIHMS1554664-supplement-Sup_DataSet_4.xlsx-GO_MDD_FB-Unnamed_17
Genes (245): ABHD5, ACTB, ACTN1, ADAMTS9, ADCY10, ADRA1A, AHR, AKAP5, ANKS1B, APC2, ARID1B, ATP1B1, ATP2A2, BASP1, BBS2, BECN1, BEST1, BRMS1, C6, CACNG4, CACNG7, CALB1, CAMK2B, CAPG, CAPN1, CASP8, CASR, CBY1, CCNA1, CD40, CDC14A, CDK5, CELF4, CENPQ, COX6A1, CPEB4, CRY1, CRY2, CTSC, CUL1, CUL3, CUL7, CYRIB, DAPK2, DDX5, DNAJB1, DNAJC2, DPYSL2, DRD3, DUSP2, DYNLL1, EIF2B3, EIF4B, EIF4H, ELP1, EPB41L2, EPC1, ERC1, FASTKD4, FBXW11, FGF10, FGFR1, FKBP1A, GATB, GJB6, GNAI3, GNAT2, GRAP2, GRID2IP, GRM5, GSK3A, GSKIP, GSS, GSTM3, GTSE1, HAMP, HIVEP1, HNRNPA0, HSD3B7, HTR1B, HTT, ID2, IGF1R, IK, IL23R, ITPK1, JPH3, JUND, KANSL1, KARS1, KAT8, KCNB1, KCNJ2, KDM6B, KEAP1, KIF20A, KIF26A, KLHL1, LDLRAP1, LRP8, LSS, LY6H, LYPLA1, LYPLA2, MACROH2A1, MAL, MAP4, MAPK6, MAPK8IP1, MARK2, MAU2, MCOLN3, MEF2C, METRNL, MFN1, MIEF1, MIER1, MIPEP, MMP24, MMP9, MNAT1, MRC2, MRE11, MSH2, MSR1, MTA3, MUL1, NBN, NCAPD2, NCK2, NCOA1, NDUFAF2, NLGN1, NOTCH1, NOTCH3, NOX4, NR1D1, NR1H4, NR2E1, NR2F2, NRXN1, NRXN2, NRXN3, NSFL1C, NUDCD3, NUP133, ODAD1, ODAD2, OTP, P2RX7, PARK7, PBX3, PDE11A, PDE1B, PEBP1, PEX7, PFN2, PHACTR3, PHLPP1, PI3, PIAS1, PIBF1, PKD2, PKHD1, PKM, PLA2G10, PLCB3, PLCG1, PPARG, PPP3CB, PPP3CC, PRKAR1A, PRMT5, PTN, PTPRS, PYY, QARS1, RAD51, RAP1A, RAPGEF1, RBM24, RELB, REST, RINT1, RIOK2, RPL11, SAT2, SCD, SCMH1, SCN4A, SDK2, SEC31B, SFMBT1, SHMT1, SIRT1, SIRT4, SIRT6, SLC25A42, SLC26A4, SLC27A6, SLC35H1, SLC44A5, SLC4A10, SLC4A9, SLC6A15, SLC7A14, SMAD9, SNX3, SPAST, SPHK2, SQSTM1, SRF, SRI, SSH1, STIMATE-MUSTN1, STK24, SUN2, SUPT20H, SYNGR4, SYPL2, SYT4, TAL1, TAS2R39, TENT4A, TEX15, TFAP2B, TGFB1, TIMM13, TNFRSF1B, TP53, TRAF2, TRAPPC12, TSG101, UBE2D3, UBR2, UGT8, USH1C, VCL, VDR, VPS8, WDPCP, WNT5A, WWTR1, ZC3H11A, ZFPM1

Column: NIHMS1554664-supplement-Sup_DataSet_4.xlsx-GO_MDD_FB-Unnamed_18
Genes (238): A3GALT2, ABHD17A, ABHD5, ACOT8, ACSL3, ADIPOQ, ADORA2A, AFF4, AHCYL1, AHNAK, AKAP9, AMPH, ANAPC5, ANLN, APAF1, ARHGEF7, ARIH2, ARL6IP5, ARPC3, ASIC4, ATG14, ATP1A1, ATP1A2, BCLAF1, BICD1, BMP6, BMP8A, BRD4, CACNA1A, CACNB1, CACTIN, CANX, CARD19, CASC3, CDH18, CDH19, CDK4, CHD6, CHMP2B, CHRNA4, CLEC16A, CLRN1, CPEB3, CPPED1, CTNNA1, CTTN, CUL3, DAG1, DDHD1, DDX11, DDX20, DGKA, DNAH11, DNAJA2, DNAJB6, DND1, DSC2, ECT2, EHD3, EIF4G1, ELN, ERCC8, FANCI, FASTKD4, FGF22, FLT4, FOXA1, FOXH1, FOXO3, GDAP1, GHR, GIPR, GNB1, GOPC, GRID2, GRIK5, GSK3A, HACE1, HCK, HDAC4, HDAC7, HDAC9, HM13, HMMR, HNRNPD, HNRNPL, HPCAL4, HPS6, HSP90AA1, HSPA5, ID3, IL23R, INA, IP6K1, ITCH, JADE1, JARID2, KARS1, KAT6A, KDM1B, KIF16B, KIF2A, KLHL20, KNSTRN, LPAR2, MAGI2, MAML1, MAP2K4, MAP4, MAP4K2, MCUR1, MED1, MED17, MEN1, MEOX2, MGLL, MGST3, MKS1, MMP15, MOV10L1, MSH4, MTOR, MUSK, MUSTN1, MYBPC3, MYO1A, MYOT, NAA40, NDC1, NDC80, NEK11, NLGN1, NLGN2, NNT, NOS1, NR1H3, NR3C1, NUP43, OXT, P2RX7, PAF1, PARK7, PAX5, PAX8, PDE4D, PDE6A, PHF23, PIK3C2A, PIK3C3, PIK3R1, PIK3R3, PLAA, PLXNA2, PMS2, PRKAR1A, PRKRIP1, PTN, PURA, PUS10, RAB1B, RAB3B, RAD51C, RANBP3, RAPGEF1, RBM24, RCOR1, RHOA, RIF1, RIOK2, RNF141, RNF19A, RNF19B, RPA3, RPGRIP1, RPS27L, RTN4RL2, RTP4, SALL1, SEC14L2, SHOC2, SHOX2, SIK1, SIRT1, SIRT4, SLC17A7, SLC22A4, SLC24A1, SLC26A1, SLC26A3, SLC27A5, SLC8A1, SLC8A2, SLC8A3, SLF1, SMC4, SOX18, SPCS1, SPPL3, SPX, SRI, SRSF6, SS18, SSH1, STIMATE, STK17B, STK24, SUN2, SUPV3L1, SYT10, TAB2, TAF5, TAF6, TAS2R43, TBL1XR1, TCF4, TESC, TESK2, THRAP3, TKFC, TLN1, TNN, TOMM20, TOMM22, TPCN2, TRIB1, TSPAN9, TXK, UBA3, UBE2D3, VAMP2, VDR, VPS11, WFS1, WWTR1, ZFP36L2, ZNF365, ZRANB1, ZW10

Column: NIHMS1554664-supplement-Sup_DataSet_4.xlsx-GO_MDD_FB-Unnamed_19
Genes (232): ACP3, ACSBG2, ACTN2, ADCY3, ADCY8, ADIPOQ, ADRB2, ALDH5A1, AP1G1, APBB1IP, APOE, ARHGEF5, ATG13, ATM, ATP1B1, AZIN2, BACH1, BAG5, BCLAF1, BDNF, BECN1, BMP8A, BMPR2, BRCA1, BRD8, CABIN1, CACNG6, CALM3, CASC3, CCN3, CCNA2, CCNT2, CD58, CD59, CDK5R2, CEACAM1, CENPA, CHFR, CHMP5, COG5, COL7A1, COMT, CPEB4, CTC1, CUL1, CUL3, DAB2IP, DCDC2, DCUN1D2, DDX5, DENR, DHODH, DHX29, DNM1L, DNM2, DNMT3B, DSCC1, DSG3, EFHC1, EIF2B3, EML1, EMP2, ENO1, EPB41L3, EPS15, ERBB3, ERBB4, ETF1, F2, FA2H, FANCD2, FBXW7, FGF10, FGF23, FGF4, GBX2, GNAO1, GOPC, GRIK5, GRM5, GSTO1, GSX2, GUCY2C, HDAC7, HEBP2, HNRNPD, HNRNPU, HOMER3, HSPA2, HSPA5, HTR2A, HYAL2, IFT88, IGF1, IKBKB, ING4, ISL1, ITPK1, ITPKB, KAT2A, KAT2B, KCND3, KCNG1, KDM6B, KEAP1, KIFAP3, KLF4, LATS1, LDB3, LGMN, LIPE, LMO3, LTBP1, MAP4K4, MAPK1, MEF2C, MEOX2, MLC1, MOCS3, MTA3, MTFR1L, MTMR9, MTPN, MYO15A, NAB1, NCOR2, NDC1, NKX6-1, NOS1, NPFF, NR1H4, NR4A3, NSMAF, NUP93, ORC1, P2RY12, PARP3, PARP9, PAX6, PDE4B, PDE6B, PDPR, PGAM2, PHF13, PHF21B, PHOX2B, PIK3C2A, PIK3C2B, PLAUR, PLCB2, PPP1CA, PPP2R1B, PPP2R5D, PRKAR1A, PRKAR2A, PTGS1, PTN, PTPRJ, PTPRS, PVR, RACK1, RANGAP1, RAP1A, RAPGEF2, RASA3, RBM15, RCOR1, RFC5, RIOK2, RIOX2, RNF4, ROS1, RPA3, RSPH4A, RUNX2, SACK1A, SAFB2, SAMHD1, SASH1, SGK1, SH3GL1, SIRT1, SLC22A5, SLC23A1, SLC24A1, SLC26A7, SLC41A1, SLC7A9, SLC8B1, SLC9A1, SLCO1A2, SMCR8, SNCA, SORT1, SQLE, SRF, STAT6, STX17, SULT2A1, SYNGR2, SYNJ2, SYT4, SYT7, TACC3, TADA1, TAS2R20, TGFB1, THBS1, TNC, TOMM5, TP73, TPR, TRA2B, TRDMT1, TRMT11, TRMT61B, TRPC7, TRPV4, TSG101, U2AF2, UBA6, UBE2B, UBE3D, UBR2, UQCRQ, WHRN, WT1, XBP1, XRCC3, YWHAE, ZEB2, ZWINT

Column: NIHMS1554664-supplement-Sup_DataSet_4.xlsx-GO_MDD_FB-Unnamed_20
Genes (223): ADCY2, ADORA2A, ADRA1B, AGT, APP, ARRDC3, ATG9B, ATP2B1, AURKA, BBS4, BCL2, BCL6, BMP2, BMPR1A, BRAF, BRD8, CACNG6, CADM1, CADPS2, CAMK2B, CARM1, CCAR1, CCNK, CD2, CDK12, CDK5, CELF1, CELSR1, CENPK, CHEK1, CHGA, CHRNA3, CKB, CLRN1, CLTCL1, CNOT4, CPPED1, CPS1, CSK, CTNNA1, CYLD, DAG1, DDHD2, DLST, DNAH5, DNAJC2, DPH1, DRD1, DRD2, DSG1, DYNC1I2, DYSF, EHD3, ELOVL5, ENO1, EP300, EPB41L1, EPHA2, EPHA3, EPHB2, ERLIN1, ESRRB, FGF20, FGF8, FGFR1, FGFR2, FKBP1B, FOS, FOXP1, FUZ, FXR1, GDAP1, GFI1, GLRX3, GOPC, HACD3, HDAC4, HEYL, HGF, HIPK2, HLTF, HNF1A, HOXC8, HPGDS, HSPA5, HSPA9, HYAL1, HYAL3, IARS2, IGF1, IGFBP4, INPP5K, KANSL3, KAT6B, KCNAB2, KCNE3, KCNJ3, KIF16B, KIF26A, KLF4, KLHL24, KLHL42, KMT2A, LARP1, LATS1, LDB1, LHX2, LIMA1, LTBP1, MAGI2, MCPH1, MDFIC, MED17, MET, MMP3, MTIF3, MYO3A, NACA, NAE1, NCAPH, NFE2L2, NME5, NOS1, NPR2, NR1H4, NR3C1, NRCAM, NUP93, OAZ3, OSBP, OSBPL10, OSBPL5, P2RX3, P2RX7, P2RY6, PAFAH1B3, PDE6H, PGM2L1, PHF2, PIAS1, PIK3AP1, PIK3C3, PIK3R1, PIK3R2, PIM3, PIP, PKP2, PLN, PML, POT1, PPP2CA, PPT1, PRKAR1A, PSD, PSEN1, PTPRS, QARS1, RAB11FIP2, RAP1A, RAPGEF2, RB1, RBM24, RBM4B, RBX1, RC3H2, RCN1, RGS9, RHOU, RIGI, RIMS1, RMDN3, RNF4, RPS6KA2, RSF1, RTN4RL2, SASH1, SBF1, SCAMP1, SIRT1, SIRT4, SIX3, SLC12A1, SLC26A2, SLC2A4, SLC5A3, SLC6A2, SNCA, SP100, SPAG16, SPI1, SPTBN1, STRN4, SUN2, TAOK2, TAS2R30, THRAP3, TICRR, TIMM9, TM9SF4, TNN, TOLLIP, TOMM7, TOR1AIP1, TPCN1, TRAPPC12, TREM2, TRMT10C, TRPA1, TSPAN12, TSPAN17, TWIST1, U2AF2, UBA2, UBA6, USP36, WHRN, WIPF3, WWTR1, YBX1, YWHAE, ZMYM2, ZNRF3, ZW10

Column: NIHMS1554664-supplement-Sup_DataSet_4.xlsx-GO_MDD_FB-Unnamed_21
Genes (215): ABCC2, ABCC9, ACACB, ADAMTS20, ADCY10, ADCY3, ADCY9, ADORA1, ALOX5, ALX4, ANAPC5, ARB2A, ARHGEF5, ASPNAT, ATF4, ATP1A2, ATP8B1, AZGP1, BAAT, BAG3, BAX, BCAS2, BDNF, BIRC2, BMP2, BRAF, CACNA1A, CALM3, CAMK2A, CAMK2D, CAPN1, CARM1, CASC3, CASP2, CASP8, CASQ1, CAT, CATSPER4, CBY1, CCN1, CD244, CDC45, CDC5L, CDH8, CDT1, CEP43, CER1, CHERP, CHGA, CMTM6, CNN2, CNP, CPB2, CRYAB, CRYZ, CTNNA2, CTR9, CUL1, DAB2IP, DAG1, DDX25, DECR1, DHX58, DNM1, DNM2, DSC3, DSP, DYNLL1, EHD1, EIF4G1, EIF4G2, EPHA4, ERCC2, ERCC8, ESRRB, EXOC3L4, FAM135A, FCGR3A, FGF8, FGF9, FGFR3, FOXH1, FOXO1, FOXP1, GABRA1, GABRA4, GPM6A, GSTM4, H1-8, HDAC4, HDAC7, HEXB, HMGA2, HPCA, HSPB1, IFT52, IGF1, IGFBP3, IMPG2, INPP4B, IRAK3, ISL1, JPH2, KAT2B, KCNQ1, KIF11, KIF3B, KNSTRN, KPNA3, KPNB1, KRT31, LONP2, LRP8, MAP2, MAP2K1, MAP2K7, MAP4, MAPK3, MARK2, MCM2, MCOLN1, MEF2A, MKS1, MTMR9, MYDGF, MYO9B, NCKAP1, NCKAP1L, NEUROD2, NKX2-5, NOTCH1, NPHP3, NPY, NR2C1, NR5A2, NRBF2, NUP133, OPRK1, OS9, OSBPL5, PALLD, PALM, PARK7, PCGF6, PDE3B, PDZK1, PIAS1, PIK3C3, PKN1, POGZ, PPP1R16B, PPP1R9A, PPP1R9B, PPP6C, PRKAR2A, PRKCQ, PRM2, PROX1, PSMC1, PTPN23, PTPRC, PUS1, RAB11FIP3, RAD51, RARG, RBM4, RBPJ, REEP1, RIOK2, RNF114, RNF4, RORA, RPL13A, RPUSD4, RSF1, SALL1, SASH1, SBDS, SCN2A, SCP2, SEZ6, SLC22A3, SLC22A7, SLC26A6, SLC27A1, SLC2A8, SLC4A2, SLC8A1, SOX18, SPAST, SRP19, SSBP4, SSH1, STMN1, STRN, SUPT16H, SUPT7L, TAB2, TAOK3, TAS2R31, TMED2, TMED9, TOMM20L, TPR, TPX2, TRNT1, TRPA1, TRPV4, TWIST1, UBE2B, UBE2F, USP2, WASL, WNT5A, ZP3

Column: NIHMS1554664-supplement-Sup_DataSet_4.xlsx-GO_MDD_FB-Unnamed_22
Genes (209): ACSBG2, ADCY2, ADM, ADRA1A, AP2A1, AQP1, ARL6, ASAP1, ASIC1, ASTN1, ATP1A1, ATP1A2, AURKA, BAG4, BASP1, BEST1, BIRC5, BMP6, BOD1, BTBD1, BTBD10, CACNA1H, CACNG8, CALM3, CAPN3, CASR, CBL, CC2D2A, CCND2, CD79A, CDC23, CDH17, CDK2, CHCHD5, CHMP3, CIT, CNGB1, CNPPD1, CPS1, CRISP1, CTNNA2, CUL1, CUL3, CYLD, DCUN1D3, DDHD2, DHX29, DKK1, DMXL2, DNAH1, DNAJC5, DNM1L, DONSON, DSC1, DUSP6, EGR2, EIF2D, EIF4G2, EPB41L4B, EPN2, ERGIC2, ESD, ESR1, FASTKD5, FBXL20, FBXW11, FBXW7, FGF20, FKBP1A, FOXC1, FOXO1, FOXP1, FSD1, GDAP1L1, GHRL, GNAO1, GPLD1, GSTA4, GUCY1A1, HCK, HES5, HGF, HNRNPU, HSP90AA1, HSPA8, HYOU1, ID1, IFIH1, IGFBP5, IGHMBP2, IL1B, IP6K2, KANSL1, KANSL3, KCNA5, KCNC2, KCNC4, KCNH2, KEAP1, KIF26A, KIF2A, KIF3B, KNL1, LIMCH1, LIMK1, MAML2, MAP3K13, MAPK3, MAPK9, MAST2, MED12L, MEF2A, METTL2A, MIXL1, MOV10L1, MRNIP, MSH2, MTMR9, MYO5A, NEK7, NEUROD2, NFATC1, NFKBIA, NME8, NOS1AP, NR1H3, NR4A1, NR4A3, NR5A2, NRXN1, NUCKS1, OAZ1, P2RX3, P2RX7, PCBP4, PDE1C, PDPK1, PEAK1, PER1, PHLDB1, PICK1, PIGR, PIK3CD, PIK3R1, PIK3R2, PLCG1, POLR2E, PPARGC1A, PPP1R37, PRKAA2, PRKACB, PSMA6, PTPA, PTPMT1, PUM2, RAB11FIP5, RAC2, RAP1A, RBM25, RNF19A, RNF4, RPGRIP1L, RPL5, RRM2, RYBP, RYR1, SC5D, SCAI, SEC16B, SESN2, SH2D1B, SIRT1, SIRT6, SLC22A1, SLC30A1, SLC4A10, SLC4A4, SLC66A1, SLIT2, SLITRK6, SMG6, SPI1, SRF, SYNE2, TBC1D10A, TERF2, TGFB1, THRAP3, TNK2, TNPO2, TNRC6B, TOMM6, TOP2A, TP73, TRAF5, TRUB1, UBA2, UBE2B, UBE2D1, UBE2D2, UBR2, URI1, VIM, VPS16, VPS35, WAPL, WASHC2A, YWHAE, ZNHIT1

Column: NIHMS1554664-supplement-Sup_DataSet_4.xlsx-GO_MDD_FB-Unnamed_23
Genes (199): AARS1, ABAT, ABHD13, ACHE, ACSS2, ADCY1, ADCY8, AKAP7, ANXA1, ARFGEF1, ASB1, ASIC4, ATP11B, ATP5IF1, AURKA, BARD1, BCCIP, C1QTNF2, CA2, CACNA2D4, CACNG6, CALCA, CALM3, CARF, CCNB1, CD44, CDCA5, CDK5, CEACAM1, CELF3, CHFR, CHORDC1, CNOT3, COQ5, CORO1A, CPSF1, CRTC1, CSNK2A2, CUL3, CUL7, DDB2, DDX6, DGAT2, DLX2, DMPK, DNAH7, DSP, EIF2S1, EIF3H, EPC1, ERRFI1, ESR1, ESRRB, EXOC4, FANCC, FBXO28, FCHO2, FGF10, FGF18, FGFR3, GAREM1, GCKR, GLO1, GNA11, GSK3B, GSTA5, HAUS4, HBEGF, HDAC4, HDAC7, HNRNPR, HPS4, HTR2A, IKBKB, IL1B, ING3, ITGAE, KLF11, KLHL22, KNDC1, LBH, LBP, LGMN, MACROH2A2, MAG, MAPK1, MARK2, MARK3, MBD2, MCM6, MEGF10, MTA1, MTR, MVK, MYH2, MYH7B, NCOA7, NDUFS3, NECTIN3, NFE2L2, NFKBIA, NLK, NNAT, NOS1, NOS3, NR1H3, NRG1, NUCKS1, OXT, P2RX3, PANK2, PBX1, PDE6D, PDE8B, PDLIM4, PDZRN3, PER3, PHC3, PICK1, PIF1, PIK3CB, PIK3CG, PIK3R2, PIK3R4, POLE4, POLR2F, PPARA, PPP4R4, PROX1, PSME4, PTH, PTPN13, PTPRC, PTPRJ, PTPRS, RAPGEF1, RAPGEF3, RASGRF1, RASSF9, RBX1, RFXANK, RHOA, RNF10, RNF144B, RNF4, RP1, RPUSD2, RRAGD, RTP3, SCARB1, SDCCAG8, SEC61B, SHLD3, SIDT2, SIRT1, SLC17A6, SLC25A20, SLC26A1, SLC26A9, SLC4A11, SMC2, SMC3, SMG6, SPAG4, SPIDR, SRF, SRSF6, SSH1, STAC, STAMBP, STAT6, SUDS3, SUN2, SYNDIG1, SYVN1, TAF2, TAOK1, THRA, TMED1, TMEM109, TMOD2, TNFAIP3, TOLLIP, TOX3, TRAF3, TRIM21, TRIM32, TRPV1, TRPV4, TSC1, TWSG1, UCN, UNC13B, USP4, VIM, VPS4B, VTN, WNT8A, ZRANB3

Column: NIHMS1554664-supplement-Sup_DataSet_4.xlsx-GO_MDD_FB-Unnamed_24
Genes (195): AARS1, ABCA7, ACADL, ADCY8, ADCY9, AGBL5, AGPAT4, AKAP9, ALKBH1, ANK2, AP1G2, APPL1, ARPC1B, ARPC3, ASPM, ATP1A3, ATP2B1, BAG5, BDKRB2, CACNA1C, CACNG8, CAD, CADM1, CAMK2A, CAPRIN2, CASR, CAVIN2, CBFA2T3, CC2D2A, CDC37, CDC73, CDK5R2, CEACAM1, CELF4, CHGA, CLOCK, CLP1, CORO1A, CPEB2, CRK, DCUN1D5, DLGAP5, DMRT3, DNAI1, DNAJA3, DNM2, DNMT3B, DR1, EEF1E1, EGFR, EIF3M, ELOVL1, ERN2, FBXW11, FGF22, FGF8, GABRG2, GNPNAT1, GRAP2, GRIK5, GSTK1, HEXB, HINFP, HIRA, HMGCS1, HMOX1, HTR4, ICAM1, IGF2BP1, IGSF9B, IRS1, KCNAB2, KCTD17, KIF3B, KIF9, KPNB1, LGMN, LPO, LRSAM1, LTK, LYPLAL1, MAML3, MAP4, MAPKAPK5, MATN1, MCM2, MCOLN1, MDK, MGA, MICALL1, MRNIP, MTFR1L, MYBPC3, MYH1, NANOG, NAV3, NEFH, NEK9, NEUROD2, NFKB1, NLGN1, NOTCH1, NOTCH3, NPR1, NR1D1, NR1H3, NR4A1, NSF, NSMCE2, NSRP1, NUP37, OSBPL9, P2RX7, PARK7, PCBP4, PDE9A, PDGFB, PGM2, PHPT1, PKD2L1, PLCH1, PML, PPARG, PPP1CC, PPP1R1B, PPP3CA, PRKAA1, PRKN, PSEN2, PSME4, PTGES3, PTPRZ1, RGS4, RHOA, RNF169, RNF4, RPE65, RPL11, RTF1, RYR2, SCAMP5, SCARF1, SCEL, SHOC2, SIDT1, SIRT5, SLC25A42, SLC26A7, SLC27A2, SLC4A5, SLC6A2, SLF1, SLMAP, SMAD4, SMARCE1, SMC3, SNX9, SOX10, SPIDR, SREBF1, STK17B, STON1-GTF2A1L, SYNE2, SYNGR3, SYT4, TAF12, TCF7L1, TESC, THOC5, TLE2, TLR4, TMEM38A, TNFRSF1B, TNKS, TNN, TRIM25, TRPM3, TRPM4, TRPS1, TTC28, U2AF1, URI1, USP10, USP2, VAC14, VEZT, WNT3A, WNT5A, WWP2, XRCC5, YWHAE, ZBTB1, ZFP36, ZMIZ2, ZMYND8

Column: NIHMS1554664-supplement-Sup_DataSet_4.xlsx-GO_MDD_FB-Unnamed_25
Genes (194): ACOT7, ACSM2B, ADCY1, ADCY5, ADCY9, ADD2, ADRB2, AKAP6, ALDH5A1, ALX4, AMFR, ANGPT2, ARHGAP31, ASB1, ATG5, ATP6V0A4, BAG2, BCAR1, BCL11A, CACNG4, CALCA, CARTPT, CASP2, CATSPER3, CAV2, CDH15, CDH7, CDON, CELF5, CEMIP, CEP19, CHEK1, CLEC16A, CNIH1, COL12A1, COQ10B, COX4I1, CPEB4, CTNNA1, CTNND1, CXADR, CYB5R4, DDX20, DDX43, DMXL2, DNAH8, DNAJA1, DNAJC5, DOC2B, DOT1L, DPYSL2, DRD2, DUSP10, DYNLL1, EED, EHD4, ENO1, EPHA8, ERBB4, FGF4, FGF9, FLG, FOXN4, FOXP1, FSTL3, GAL, GAP43, GGT7, GLI3, GPR18, GSK3B, GTSE1, HDAC4, HMGCR, HSPA2, HSPD1, HYAL1, IGF2BP2, IHH, INCENP, INPP4B, INPP5K, INSR, ITPR1, JUND, KDM5A, KDR, KIF20A, KLF15, KLHL20, LTC4S, MAP2K3, MAP3K5, MAPK10, MAPRE3, MAST2, MCOLN3, MDM2, MEN1, MYBPH, MYH10, NAA50, NAV3, NCK1, NEUROD4, NF1, NFKBIA, NIBAN2, NIPBL, NKD1, NKX6-1, NLGN2, NMI, NR1H2, NR4A3, NRXN1, OLA1, OTUB1, OXT, P2RX4, P2RX7, P2RY6, PANK2, PAPOLA, PDE1B, PDE7B, PGAM1, PHF21A, PIKFYVE, PLA2G10, PML, PNPLA6, POFUT3, POLR2C, PPIB, PPP1CB, PPP1R9B, PPP2R1A, PRKAA1, PRORP, PSME1, QKI, RAB11A, RAB35, RAB4A, RANGAP1, RANGRF, RAP1A, RASSF1, RBX1, RC3H1, RFFL, RGS4, RGS9, RHD, RIPK1, RIPK2, RNF185, RORA, RXRG, RYR3, SAE1, SALL1, SART3, SBF1, SCP2, SEC31A, SLC22A8, SLC24A1, SLC26A6, SLC8B1, SMARCE1, SMC2, SPTBN2, SREBF1, STX1A, SUPT7L, SUZ12, TAS2R1, TCERG1, TFDP1, THEM4, THRA, TM7SF3, TOPBP1, TRA2B, TUBB1, TUBGCP3, TYMP, VAV3, VNN1, VPS18, XRCC3, ZFP36L2

Column: NIHMS1554664-supplement-Sup_DataSet_4.xlsx-GO_MDD_FB-Unnamed_26
Genes (187): ABL1, ACOD1, ACOT11, ACOT13, ADCY1, ADCY6, ADORA2B, ADRA1A, AFG1L, APC, AQP1, ARHGEF10, ARPC3, ASB2, ASIC1, ATP1B3, ATP2A2, AURKA, AXIN1, BAG4, BBS2, BUB1B, CACNA1D, CACNA2D1, CCNB1, CDC45, CDK1, CDK14, CDK2, CHTF8, CKAP5, CLCN3, CMA1, CNIH3, COBL, COL7A1, CPEB4, CST2, CTTNBP2, DAB1, DAG1, DENR, DERL1, DGKD, DHFR, DICER1, DLX2, DMPK, DNAH1, DRD3, DVL3, EARS2, EED, EP300, ERP29, FBXW11, FGF1, FMC1, FOXP1, GAB1, GABRP, GNAI1, GRIK5, GSTM2, H2AZ2, HIF1A, HIPK2, HSPA5, HYAL1, IFT20, IFT80, IGF2BP3, IKBKB, IRAK3, IRF3, ITPR1, KANSL1, KCNA5, KCNQ2, KDM5A, KIF16B, KMT2A, LAMA3, LDB1, LDHA, LEP, LEPR, LMAN1, LMO4, LRP5, MAP4K4, MAPK8IP1, MARCHF6, MARK2, MAST2, MCM6, MEF2A, MEOX2, MMACHC, MTFR2, MYBPC3, MYLK2, MYO1G, MYOC, MYPN, NCBP3, NEFM, NME5, NME8, NOS1, NOTCH1, NOTCH3, NPEPPS, NR0B2, NR1D1, NRXN1, NUSAP1, PACSIN3, PARK7, PCDHB4, PDE3A, PDPR, PIK3C3, PIK3R2, PKP4, PLA2G3, PLCL1, PLD1, POSTN, PPP1R9B, PRKACG, PSEN1, PSEN2, PSMA4, PTN, PTPMT1, PTPRJ, PUS1, RAD18, RAP2A, RASGRF1, RASGRP1, RBM4, RHCE, RHEB, ROCK1, RPA1, RPA2, RPL11, SALL1, SCARB1, SCG3, SETD2, SF3B3, SGSM3, SH3YL1, SLC22A9, SLC27A3, SMAD6, SMARCA2, SMARCA4, SNX16, SNX3, SOX1, SOX2, SRRM4, SSBP2, SYT1, TGFBR2, THOC1, TIPIN, TLR2, TNFRSF1A, TNFRSF1B, TP53, TRIM68, TRPA1, TSC1, TTYH1, U2AF1L4, UBE2T, UBTF, UFD1, USP22, VCL, VPS29, WASF1

Column: NIHMS1554664-supplement-Sup_DataSet_4.xlsx-GO_MDD_FB-Unnamed_27
Genes (177): ABI1, ACACB, ACAP2, ACTB, ACTN2, ADGRB1, AKT3, ANKRD17, ANO8, ARID1B, ASPA, AURKB, BAG3, BCCIP, BCL10, BECN1, BIRC5, BTRC, BZW1, CACNA1D, CACNG5, CAMK2D, CASR, CCNK, CDC6, CDCA5, CDH1, CDK9, CNP, COX5B, CPEB2, CST1, CTDP1, CTSZ, CUL7, CYP19A1, DBH, DCAF11, DCUN1D2, DLD, DLL4, DMXL2, DNM1L, DRD1, DUSP2, EED, EFL1, EIF3K, ELOB, EPB41L5, EPC1, ERBB2, ESPL1, EXOC5, EZH2, FASN, FGF6, FGF8, FGFR1, FGFR2, FIGN, FOXC1, FOXO3, FOXP1, FOXP2, FSCN3, FZD5, GABARAP, GHR, GPLD1, GSTA1, GSTT2B, GTF3C4, HES5, HSPD1, HSPH1, INPPL1, ITCH, JPH1, KCNJ3, KIF21B, KMO, KPNA1, LCK, LDB1, LGMN, LMBRD1, LMO7, LRP4, MAK, MAP3K13, MAPK1, MBNL2, MCM7, MPP2, MTFMT, MUL1, MUS81, MX1, MYO5B, MYOM3, NCALD, NLRC4, NPAS4, NR1H2, NR2E1, NUP37, OPRD1, OSBPL2, OXT, P2RX4, PCDHA6, PCNA, PDCD10, PDE7B, PFN2, PI4K2B, PIK3C3, PIK3CG, PIK3R2, PIN1, PLA2G10, PLCG1, PNPLA5, PPARA, PPARG, PPP2R5E, PPP6C, PRKCB, PTN, PTPN3, PURB, RAP1A, RAPGEF3, RBPJ, RHOA, RIF1, RPS6KA5, SCAP, SEC13, SEPTIN5, SESN1, SETD6, SEZ6, SH3RF3, SHOC2, SIRT1, SLBP, SLC22A4, SLC25A40, SLC7A11, SLC9A1, SNCA, SORBS1, SPAG5, SRCAP, SREBF1, STON1-GTF2A1L, STX12, TBX6, TCHH, TCIRG1, TEAD2, TEKT3, THG1L, TIA1, TNKS, TNKS2, TOB1, TOP2B, TUBB4A, TUBGCP2, UBA3, UBE2D1, VCL, WDR91, YWHAE

Column: NIHMS1554664-supplement-Sup_DataSet_4.xlsx-GO_MDD_FB-Unnamed_28
Genes (176): ABCA7, ABL1, ACADL, ACOT12, ACOT7, ACSL1, ACTA1, ADRB1, AQP2, ARPC3, ATP5F1B, BAIAP2, BANK1, BAZ2A, BBC3, BCAR1, BLM, CACNB2, CACNG4, CADPS2, CAMK2N2, CAMSAP3, CCDC6, CCK, CCNB1, CCR7, CELF4, CELF6, CFAP20, CHFR, CHMP2A, CHRNA4, CIB2, CKAP2, CNTNAP1, COBLL1, COL11A1, CRY2, CTNND2, DCC, DNAJB1, DNM2, DOC2A, DUSP3, EIF3C, EPHA7, ERCC2, ERCC5, FIG4, FOSL2, FOXO3, FOXP1, GNAI3, GPAM, GSN, GSTA2, GSTM1, GUCA1B, HACE1, HAND2, HASPIN, HAT1, HAUS4, HAVCR2, HMGB1, HMGCR, HSD17B4, HSPA5, HYAL2, IDH1, IL12RB1, INA, INPP4A, IRS1, IRS2, ITGA4, KATNA1, KDM6B, KEAP1, KIF16B, KIF17, KLHL20, LCE2B, LHX2, LIMD1, LRP1, LRP6, MAGI2, MAP3K12, MAP3K20, MCM6, MET, MKKS, MORC1, MTA2, MYO1D, MYO3A, MYOM2, NAB2, NCAPG2, NDRG1, NFKBIA, NR4A3, PANX1, PAQR5, PARK7, PCDHGA2, PDE3A, PDE4B, PIK3C3, PIK3R1, PIN1, PINK1, PITX3, PLCG1, PNPLA3, POU4F1, PPARG, PPP1R9B, PPP3CC, PPP4R1, PRKG1, PRKRIP1, PROX1, PTBP2, PTPA, PYCARD, RAB11FIP3, RAB11FIP4, RAD54L, RAP1A, RARB, RBFOX1, RNF144A, RNF213, RTP1, SAE1, SARS2, SECISBP2L, SEMA6D, SHLD3, SIRT1, SIRT6, SLC17A6, SLC17A7, SLC22A5, SLC25A4, SLC6A15, SLU7, SMAD1, SMARCE1, SMC3, SNX8, SPC24, SPTB, SQSTM1, SREBF1, SRI, STIM1, STK24, STRADB, SUSD2, TAF12, TIMM21, TIRAP, TNC, TNKS2, TRPC4AP, TRPC6, TXK, UGGT2, WASL, WDR1, YTHDF1, YWHAE, ZW10

Column: NIHMS1554664-supplement-Sup_DataSet_4.xlsx-GO_MDD_FB-Unnamed_29
Genes (175): ABHD12, ACADVL, ACOT4, ACSS1, ACTB, ACVRL1, ADCY5, ANXA1, ATP8A2, BACH1, BAG5, BIRC5, BPIFB2, C7, CABP1, CACNA1I, CACNB3, CACTIN, CALM1, CALR, CAMK2D, CAPZB, CARM1, CATSPER2, CD40, CDC42, CDC7, CDON, CIB2, CLASP2, COMT, CREB1, CSF3, CTNNA1, DCAF1, DDX18, DKK1, DNAAF11, DNAH7, DPYSL3, DSG2, EEF1G, EI24, EIF4EBP1, EIF4G1, ELK4, ELP3, EPHB2, ERBB4, ERC1, ESR2, ETF1, EXOC1, FAT1, FBXL15, FBXO4, FBXO7, FBXW11, FCGR1A, FGF1, FGF10, FGF20, FGF8, FN1, FOXC2, GALP, GLS, GSK3B, GUF1, HAX1, HDAC4, HDAC5, HNF1A, HNRNPD, HNRNPU, HSP90AA1, HSPH1, IDH1, IL10, ITCH, ITGA1, KCNN2, KCNQ2, KDM5A, KDSR, KIF3B, KIF5A, KITLG, KLHL42, KPNB1, KRT18, LATS1, LDLR, LONRF1, MAP4K1, MAPK1, MARK3, MCPH1, MTFR2, MYPN, NAA50, NDE1, NFKB1, NFYB, NOS1, NOTCH1, NRP1, NT5C3A, NUSAP1, OXT, P2RX3, P2RX4, PARP2, PDE6G, PHACTR2, PIEZO1, PKD2L2, PLA2G1B, POLD3, POLR2I, PPP2R2B, PPP6C, PRG3, PRKCZ, PRPH2, PTGES3, PTPRC, PTPRS, RAD51, RAN, RANGRF, RAPGEF3, RARB, RBM4, RELA, RIC1, RNF41, RPA1, RTEL1, SAP18, SCARB1, SCD, SCRT2, SHOX2, SLC25A3, SLC25A46, SLC26A2, SLC30A1, SLC6A2, SMARCAL1, SMC5, SOX4, SPOCK2, SPRR2G, SSH1, STAT1, STK25, TAS2R60, TBL1XR1, TF, TGFB1, THOC1, TNN, TRAF2, TRIM32, TRMT1, TSNAX, TUBD1, UBXN1, USP28, VAMP2, VTN, WIPF3, XRCC5, YBX1

Column: NIHMS1554664-supplement-Sup_DataSet_4.xlsx-GO_MDD_FB-Unnamed_30
Genes (164): AASDH, ABHD12, ACACB, ACOD1, ACOT1, ACOT8, ACVRL1, ADCY6, ADIPOQ, ADORA2A, AKAP6, ANAPC5, ANKRD54, APC2, APOA2, APOB, ARPC3, CA2, CABP2, CACNG2, CALHM1, CAPRIN2, CARD8, CBL, CCNA2, CDC23, CDK4, CEACAM6, CELF2, CHRNA3, CKB, CLOCK, CTH, CTNNA3, CUL2, CYP27A1, CYP2W1, DDX1, DDX24, DMRTA2, DPYSL2, DRC2, DUS4L, DUSP22, DYNC2I2, EFR3B, EGR1, EGR2, ELL, ELMO1, EP300, EPB41L3, ERCC8, ESPL1, EVI5, FBXO5, FCHSD2, FOXA1, FOXO3, FSD1, GAB1, GATA5, GNAT1, GNAT2, GPX1, GSTP1, GTF3C1, HDAC1, HIPK2, HMGA2, HNRNPU, HSPA5, IP6K2, KANSL1, KCNB1, KCNQ1, KEAP1, KIF23, KIFAP3, KLHL20, LCE3D, MAP1LC3A, MAP2, MAPK1, MAPK8IP1, MDH2, MEAF6, MEF2C, MEGF10, MKNK1, MSH2, MTA1, MYOM3, NAT8, NCK1, NCK2, NCKAP1L, NFE2L2, NFKB2, NOCT, PANX1, PDE2A, PDE4D, PELO, PGR, PIF1, PIK3CB, PIKFYVE, PLCG1, PML, POR, PPARG, PPM1B, PPP2R5D, PPP3CC, PRKAA2, PRPF8, PTPN6, QARS1, RAB10, RAB2A, RAB5C, RAMP3, RARG, RBMS1, RFX3, RGP1, RNF166, RP1, RPL5, RPTOR, RXRA, RXRG, RYR1, SCRIB, SEC13, SENP2, SLC24A2, SLC2A4, SLC4A9, SLC8A3, SMG7, SOX6, SRI, STOM, SUPT6H, SYNGR4, TACR1, TAL1, TECR, TMEM135, TOP2B, TP53, TP63, TRAF3, TRAP1, USP22, UTS2, VPS35, VRK1, XBP1, XPO1, YTHDF2, ZFP36L1

Column: NIHMS1554664-supplement-Sup_DataSet_4.xlsx-GO_MDD_FB-Unnamed_31
Genes (161): AACS, ACTN2, ADM, ADORA2A, AHI1, ANO1, APMAP, APOB, APOBEC1, APOE, APP, ARL3, ATM, ATP6V0E1, BAAT, BAG2, BAG5, BBS4, CACNA1C, CACNB3, CACNG5, CADPS2, CALB1, CALM3, CAMK2A, CD40, CDX2, CFAP20, CHD6, CLCN3, COL13A1, CRY2, CRYZ, CTTN, CYLD, CYP4F2, DBH, DGKG, DHX32, DLX1, DSG2, DUSP10, DUSP2, EIF2B1, ELMOD3, ERBIN, ESPL1, ESR1, EYA2, EZH2, F2RL1, FAT2, FBXW7, FGF6, GHR, GOSR2, GSK3B, GSTO1, HCN1, HERC5, HIKESHI, HMOX1, HTR2A, ID1, INHBB, IVL, JKAMP, KAT6A, KCNN2, KIF18A, KLC1, LPIN3, LSM1, MAPK3, MFF, MGLL, MMP8, MTOR, MYO3A, NAE1, NCAPD3, NCK1, NCOA1, NDEL1, NEK2, NFKB2, NFKBIA, NKAIN4, NKX2-5, NLE1, NR1I3, NUCB1, NUP43, ODAD1, OPRM1, PAK1, PARK7, PCDHB2, PDE4B, PDE4D, PDE7A, PDHA2, PGR, PIK3R3, PLCG1, PML, PPP1R15B, PPP1R1B, PPP1R7, PRKCQ, PRTFDC1, PSME2, PTGER3, PTPN23, PTPRC, PTPRT, RAB10, RAB11FIP2, RFFL, RHOA, RIF1, RNF180, RNF220, ROCK2, RPS6KA5, RTP2, SENP6, SERBP1, SIRT1, SKI, SLC1A3, SLC25A1, SLC2A4, SLC30A1, SLC37A1, SLC8A1, SMARCAD1, SOX17, SOX4, SPRY2, SREK1, SRP19, SSBP3, SVIP, SYT4, TAB1, TAF5L, TBC1D14, TP53, TP73, TRDMT1, TRIB1, TTC28, UBE2T, UBIAD1, VPS26A, WDR1, WIPF1, YEATS4, YTHDC1, ZAP70

Column: NIHMS1554664-supplement-Sup_DataSet_4.xlsx-GO_MDD_FB-Unnamed_32
Genes (159): ACSL6, ACTL6A, ACTR3, ADD1, AHNAK2, AICDA, AKAP6, ANK3, ARHGEF10L, ASIC4, ATG16L1, ATM, BIRC7, BMPR2, BTRC, CACNG4, CASQ2, CATSPERD, CCL22, CDC20, CDC23, CDC45, CDH13, CDH9, CDHR5, CEACAM1, CENPL, CEP55, CHEK1, CHMP6, CHRNA4, CNOT4, CPEB4, CRIPT, CYBA, CYP4F12, DMPK, DNAH11, DNAH8, DNM1L, DRC4, DRD1, DUSP1, DYNC1I2, DYRK1A, E2F1, EFHC1, EGLN1, EHD1, EIF2B4, EPB41L3, EPC2, EPS15, ERH, ETAA1, FABP3, FGF23, FGF8, FTL, GGTLC1, GLI2, GNB2, GPHRA, GRIK2, HACD3, HBEGF, HES1, IER5, IL6ST, IMPA1, IMPACT, KCNC1, KCNQ1, KCTD10, KDELR1, KIF2A, KLHL22, KPTN, LIMA1, LIPG, LRP1, LRP4, LRP5, MAGI1, MAPK3, MAPK9, MARCHF5, MAST3, MCM7, MDM2, METTL16, MYH2, MYLK2, MYO1A, NAA35, NALCN, NCOA1, NDUFAF2, NLRC5, NT5C3A, NTN1, NUDCD2, NUSAP1, OTUB1, OXCT1, P2RY12, PBX3, PDC, PDE2A, PDE4D, PDGFB, PIGV, PKD2, PPARG, PPP1R8, PRKCG, PRKCZ, PSEN1, PSEN2, PTPA, PTPRJ, PYGL, RAD54L, RAN, RBMS3, RECQL5, RELCH, RORC, RPS6KA2, RRN3, RYR2, SEH1L, SEPSECS, SFPQ, SFRP4, SHISA5, SLC27A2, SLC52A3, SLC9C2, SLIT2, SLIT3, SMARCA2, SNX3, SPRR3, STAT2, STK17B, SYNGR2, SYT4, TAS2R50, THEM5, THRA, TLR3, TMOD2, TTN, UBE2T, UCN, WASF2, XPO1, YWHAE

Column: NIHMS1554664-supplement-Sup_DataSet_4.xlsx-GO_MDD_FB-Unnamed_33
Genes (155): ACACB, ACP2, ACSM1, ACTN2, ADD2, ADIPOQ, ALKBH5, APEH, APOE, ARIH1, ARPC1B, ASF1A, BAG3, BAX, BCAR1, BET1, BNIP3, BTAF1, C10orf90, CABP4, CACNA1S, CAND1, CATSPER1, CCDC40, CCL17, CD3G, CDC45, CDH20, CELF3, CERK, CHFR, CIT, CLCN3, CLIP2, CUL1, CYLD, CYP4A11, DERL2, DGAT2, DOCK9, DRD2, DUSP10, DUSP4, EED, EIF2B4, EPB41L5, ESR1, EXOC4, FGF1, FGF12, FGFR2, FKBP1A, FOLH1, FOXO3, FOXP2, GBF1, GPER1, GSK3B, GSTM4, HACE1, HAND2, HIBCH, HIF1A, HMGA2, HNRNPD, HOMER1, HOMER2, HSD3B1, HSP90AA1, HTR1B, HTR2A, IDE, IDH3A, IKBKB, ING3, IRS2, ITGB1, JAG2, KAT6A, KAT7, KCNH2, KCNJ2, KCNQ1, KIF11, KIF16B, KIF17, KIF20B, KIF3B, MAIP1, MAP3K7, MAP4K2, MAPK3, MMS22L, MPHOSPH10, MTA1, MYH2, MYO9B, NABP1, NEK2, NIPBL, NOD2, NOS1AP, NPHP3, NR1I2, NUCKS1, ORC1, OSBPL1A, P2RX4, P2RX7, P2RY6, PAK5, PCDHB5, PDE7A, PIK3CA, PKD2, PLA2G15, PLK1, PPIL2, PPP1R3C, PPP4R2, PRKAA1, PTPA, PUS3, RAB11FIP5, RAB29, RDX, REST, RPS6KA5, RTRAF, SACK1D, SIRT5, SLC1A6, SLC35H1, SLC6A2, SLC9B2, SMARCA2, SMCR8, SNX3, SORT1, SPRR2D, STRA6, SUFU, SUPT6H, TBC1D9, TFAP2A, TRAPPC12, TRIB1, UBE2L6, UTP23, VDAC3, WNT5A, WWP2, XPO5, ZFP36, ZWINT
